Source: Rummagene, which extracts columns of genes from supplementary tables. Genes are given as human symbols even where the study used another organism, and not in the table's order.

Genes (362): ACTA1, ACTC1, ADAMTS20, ADGB, ADIPOQ, AGMO, AGR2, AGT, AGTR1, AKR1B10, ALLC, ALPI, ANK3, ANKRD1, ANKRD30A, ANKRD30B, APOBEC2, APOH, AQP4, ARHGEF38, ARL14, ARMC3, ARX, ASB4, ATP13A4, ATP13A5, ATP1A2, BCAS1, BEST3, BMP5, BNIP5, BPI, BPIFB1, BTG4, C14orf39, C1orf116, C5orf46, C7orf57, CA3, CADM2, CALML3, CALY, CAPN13, CAPSL, CASQ1, CASQ2, CATSPERD, CCL23, CCL24, CCL26, CD164L2, CD177, CD5L, CDA, CDHR3, CDHR4, CEACAM6, CFAP276, CFAP95, CGA, CHD5, CHIA, CHRNA1, CHRNA4, CHRND, CHRNG, CIBAR2, CIMIP6, CKM, CLDN10, CLDN16, CLDN18, CLDN3, CLDN4, CLEC2A, CLEC2L, CLEC4M, CLXN, CNTNAP4, COL17A1, COL2A1, COL6A5, COX6A2, CPA2, CPB2, CPNE6, CR2, CRABP1, CRISP2, CRYM, CSAG1, CSF3, CSN1S1, CSN3, CSRP3, CST4, CXCL17, CYP17A1, DDIT4L, DDN, DEFB136, DES, DLGAP1, DLK1, DNAAF1, DNAH12, DNAH3, DNAH5, DNAH8, DNAI1, DNAI2, DPEP1, DPPA2, DRC1, DSG3, DUOX2, DUOXA2, DYDC1, ECEL1, ECT2L, EHF, EPGN, EPPIN, ERBB4, ERN2, F2RL2, FAM133A, FAM216B, FAM81B, FBP2, FDCSP, FGA, FGG, FOLR1, FOXJ1, FREM3, FSTL5, GABBR2, GABRA3, GABRB2, GADL1, GAGE1, GAGE12H, GCGR, GGTLC1, GJB3, GKN2, GLI1, GLP2R, GPHA2, GPR101, GPR158, GPR78, GRHL2, GRIA2, GRM4, GUCY2F, HAND1, HHLA2, HOATZ, HOXA6, HPD, HSPB3, IFNL2, IL22RA2, IL26, IL33R, INA, IRF6, IRGM, IRS4, IRX4, ISM2, IVL, KCNH1, KCNJ10, KCNJ13, KCNJ16, KCNQ2, KCNS2, KERA, KLHL30, KLHL41, KRT13, KRT14, KRT23, LAMB4, LBP, LCN1, LCN2, LDB3, LHX9, LPAR3, LRRC10B, LRRC18, LRRTM4, LTF, LY6K, LYPD5, MAGEA1, MAGEA11, MAGEA12, MAGEA3, MAGEA6, MAP3K19, MAP7D2, MB, MGAT4C, MLIP, MMP13, MORN5, MROH2A, MROH9, MS4A8, MSMB, MUC6, MYBPC2, MYBPH, MYF6, MYH1, MYH2, MYH3, MYH8, MYL1, MYL11, MYL2, MYO18B, MYOM3, MYOT, MYPN, NEB, NLRP4, NMRK2, NPPC, NPY, NRG1, NRXN1, NWD1, ODAD1, OR51E2, ORM1, OTOG, OTOR, PAGE1, PAGE2, PAGE5, PAH, PAQR9, PENK, PGC, PHYHIP, PIGR, PIP, PLA2G4E, PLEKHS1, PON1, PON3, PPP1R27, PRSS1, PRSS2, PRSS3, PSCA, PSG4, PTCH2, PTCHD3, PTPRT, PTPRZ1, RAET1G, RAPSN, RBM24, RBP2, RDH16, REG1A, REG1B, RGS4, RGS7BP, RGS8, RIPPLY2, RP1, RPL3L, RSPH4A, RUFY4, RXFP2, SALL3, SCGB1A1, SCGB3A1, SCGB3A2, SCN1A, SCN4A, SERPINB5, SERPINI2, SFTA2, SFTPA1, SFTPA2, SFTPC, SGCA, SGCG, SHD, SHISA6, SLC14A1, SLC25A48, SLC38A4, SLC44A4, SLCO6A1, SLITRK1, SLITRK6, SLN, SMPX, SPAG6, SPANXC, SPANXD, SPMIP6, SPRR2G, SST, STAC2, STOML3, SULT1E1, SULT2B1, SUN3, SUSD4, TCAP, TCERG1L, TDRD1, TECRL, TEKT4, TESC, TEX101, THBS4, THRSP, TKTL1, TLX1, TMEM132B, TMPRSS4, TNFRSF11B, TNNC2, TNNI1, TNNT3, TPTE, TRDN, TRIM55, TRIML2, TSPAN19, TTC29, TTLL6, TUBA4B, UGT1A1, UGT2A1, UGT2A2, UNC13A, USH1C, UTS2R, VWA3B, WDR38, WDR49, WFDC6, WIF1, WNT16, WNT7A, XAGE3, XIRP1, ZBBX, ZFP57
Column: PATH-253-68-s002.xls-Table_S7-Table_S7_List_of_significant_differentially_expressed_top_hit_genes_among_pairwise_comparisons_of_single-pattern_staining
Caption: 263/596 (44%) tumors from prior deep‐sequencing analyses [4, 31, 32] (see supplementary material, Table **S1**)  Table S1. BAP1 mutation details among 263 samples with available sequencing data Table S2. BAP1 RNA expression data in 174 MPM samples Table S3. Schematic representation of the overlap of samples among molecular analyses Table S4. BAP1 staining pattern in relation to the patients' characteristics Table S5. P value of the distribution of the BAP1 staining patterns in relation to the patients' age, gene expression, and C/V ratio Table S6. Biphasic MPM cases with different BAP1 staining in the diverse cellular components Table S7. List of significant differentially expressed top hit genes among pairwise comparisons of single‐pattern staining Table S8. List of significant enriched pathways identified by gene set enrichment analysis among pairwise comparisons of single‐pattern staining  Click here for additional data file

Genes (340): AADAC, ACTA1, ACTC1, ACTL8, ACTN2, ADAD1, ADAMTS18, ADAMTS20, ADCY1, ADGB, ADTRP, AGMO, AGXT, AK7, AKAP14, AKR1B10, ALLC, ALPI, ANKFN1, ANKRD1, ANKRD18B, ANKRD30A, AQP10, ARL14, ARMC3, ASB4, ASPG, ATCAY, ATP10B, ATP13A4, ATP13A5, ATP6V0D2, B3GALT2, BCAS1, BNIP5, BPIFB1, C10orf90, C11orf16, C11orf87, C1orf116, C2CD4A, C6orf118, C7orf57, CA3, CA4, CADM2, CALB1, CALML5, CAPSL, CASQ1, CASQ2, CATSPERD, CCDC54, CCL1, CD164L2, CD5L, CDHR3, CDHR4, CFAP141, CFAP276, CFAP95, CHD5, CHIT1, CHMP4C, CHRNA1, CHRNA4, CHRNG, CIBAR2, CKM, CLDN10, CLDN16, CLDN3, CLDN4, CLDN6, CLXN, CNTN6, COL17A1, COL28A1, COL2A1, COL9A3, COX6A2, COX7B2, CPB2, CPNE4, CRISP2, CSAG1, CSN1S1, CSN3, CST6, CYP39A1, DCC, DCSTAMP, DEFB1, DEFB135, DES, DLEC1, DLK1, DNAAF1, DNAH12, DNAH2, DNAH3, DNAI1, DNAI2, DPEP1, DPYS, DRC1, DRC5, DSC3, DSG3, DYDC1, DYDC2, DYNLRB2, ECEL1, ECRG4, ECT2L, EDAR, ELMOD1, ERBB4, ERN2, F11, F2RL2, FAM133A, FAM216B, FAM81B, FBP2, FOXD3, FOXJ1, FOXL1, FREM1, GABBR2, GABRA4, GADL1, GARIN5B, GCGR, GCK, GGTLC1, GJB6, GLI1, GPR78, GRIA1, GRIA2, GSG1L, GSTA2, GUCY2F, HCAR1, HHIPL2, HHLA2, HOATZ, HOXA6, HP, HS3ST6, HSPB3, IGFL1, IGLON5, IL9, INA, IRF6, IRS4, IRX4, KBTBD12, KCNIP1, KCNJ10, KCNJ13, KCNJ16, KCNQ2, KLHL41, KLRG2, KRT81, LDB3, LHX9, LIPF, LIPH, LPAR3, LRRC10B, LRRC46, LRRIQ1, LTF, LY6D, LY6K, LYPD2, MAGEA1, MAGEA12, MAP3K19, MB, MCF2, MMP9, MORN5, MPPED1, MRGPRX3, MROH9, MS4A8, MUC4, MYBPC2, MYBPH, MYF6, MYH2, MYH4, MYL11, MYL2, MYO18B, MYOZ2, MYOZ3, MYPN, NEB, NECAB1, NKAIN1, NKX2-1, NKX2-6, NOL4, NPPC, NWD1, ODAD1, ODAD2, OR1F1, OR51E2, OR5P2, OTOS, OVCH2, P2RY14, PADI3, PAGE1, PCDH10, PCDH11Y, PCDH19, PCSK1, PDE11A, PIGR, PIP, PLA2G4E, PLA2G4F, PLEKHS1, PLP1, POU6F2, PPP1R27, PRR9, PSCA, PTCH1, PTCH2, PTCHD3, PTF1A, PTH2R, PXDNL, RAPSN, RBM46, REN, RGS7BP, RGS8, RHOV, RIPPLY2, RNF128, RPL3L, RSPH1, RSPH4A, RSPO2, RTP2, RXRG, SALL3, SCGB1A1, SCGB3A1, SEC14L4, SERPINB2, SFRP5, SFTPA1, SGCA, SHD, SHISA2, SLC25A48, SLC38A4, SLC44A4, SLC6A15, SLC6A4, SLITRK1, SLN, SMIM43, SMPX, SORCS3, SOSTDC1, SPAG6, SPANXC, SPANXD, SPINK1, SPINK4, SPINK6, SPMIP6, SPRR2B, SPRR2G, SST, STMND1, STOML3, SULT1C2, SUN3, SYT4, SYT8, TECRL, TEKT4, TENM2, TEX26, TH, THBS4, TKTL1, TLL2, TMC2, TMC5, TMEM132C, TMEM132D, TMEM190, TMPRSS4, TNFSF18, TNMD, TNNC2, TNNI1, TNNT3, TPSD1, TRDN, TRIM55, TRPM8, TSPAN19, TTC29, TTYH1, TUBA4B, UGT2A1, UGT2A2, UTS2R, VGLL2, VSIG2, VWA3B, WDR38, WFDC6, WIF1, WNT16, WNT7A, XAGE3, XIRP1, XKR3, ZBBX, ZFP57, ZMAT4, ZNF280A, ZNF560, ZNF729
Column: PATH-253-68-s002.xls-Table_S7-Unnamed_9

Genes (191): ABCA12, ADAMTS18, ADH1B, AGTR1, AK5, ALX1, ANGPTL7, ANKRD30B, ASTN1, ATCAY, ATP6V0D2, BTNL8, C10orf90, C11orf87, C4BPA, CALB1, CALML3, CALY, CAMP, CAPN13, CCL26, CCNI2, CD177, CGA, CHAC1, CHIT1, CKM, CLDN6, CNTN5, CNTNAP4, COX7B2, CPA2, CPNE6, CSRP3, CST4, CTNNA2, CXCL5, CYP17A1, CYP2J2, DAB1, DCSTAMP, DDX25, DEFB135, DEFB136, DHRS9, DLK1, DNAH8, DNASE2B, DPYS, DUOX2, DUOXA2, EDAR, EPB42, EPGN, EPYC, FAM153A, FAT3, FGG, FOXD3, FOXL1, FREM1, FSTL5, GABRA4, GFAP, GH1, GJB3, GJB4, GJB6, GLP2R, GPR101, GRHL2, GRIA1, HIF3A, HMCN1, HP, HPR, HS3ST2, IFNL2, IGF2, IGFL1, IL1RAPL2, IL33R, INMT, INS-IGF2, IRX4, KCNIP1, KCNJ16, KCNK3, KERA, KLK4, KLRF2, KRT14, KRTAP11-1, LCN2, LGR5, LIPH, LRFN5, LRRC18, LRRTM4, LY6D, LY6G6D, LYPD5, MAGEA11, MAGEA12, MAGEA3, MAGEA6, MATN4, MB, MCF2, MLIP, MMP1, MMP3, MMP8, MMP9, MRGPRX3, MROH2A, MSMB, MUC6, MYBPC2, MYH1, MYL1, MYOM3, MYOZ3, NEFH, NKX2-6, NLRP11, NLRP4, NMNAT2, NMRK2, NOL4, NPY5R, OR2L13, OR5P2, OTOG, PADI3, PAGE5, PAH, PCDH10, PCSK1, PDE11A, PENK, PLA2G4E, PLP1, POU6F2, PRODH, PRSS1, PRSS2, PRSS3, PRSS35, PSG4, PTH2R, PTPRT, PVALB, R3HDML, REG1A, REN, RFPL4B, RGS7, RNF43, RORC, RSPO2, RXFP2, RXRG, SALL3, SERPINB10, SERPINB13, SERPINB2, SHISA2, SHISA6, SLC22A2, SLC26A7, SLC6A4, SLC7A11, SOSTDC1, SPATA22, SPINK4, SPRR2B, SULT1C2, SYCE1, SYT4, TM4SF19, TOX3, TPSB2, TPSD1, TPTE, TRPM8, XAGE3, ZNF560, ZNF728, ZNF729, ZNF99
Column: PATH-253-68-s002.xls-Table_S7-Unnamed_18

Paper: PMC7756745
